Paper: PMC10636608
Source: Rummagene, which extracts columns of genes from supplementary tables. Genes are given as human symbols even where the study used another organism, and not in the table's order.

Column: mmc4.xlsx-bindetect_results-name
Caption: See also Figure S6, Tables S2 and **S3**  Table S3. Results of the TOBIAS analysis of the ATAC-seq data, related to Figure 7
Genes (590): FOSL1 INSM1 ZNF530 ZBED1 CREB1 SP9 SOX13 EMX1 ZIM3 ZNF317 ZBTB14 SREBF2 KLF2 MAF MTF1 HOXB4 IRF5 PBX1 VENTX LIN54 HOXD8 NFKB1 ZNF454 EN2 USF1 ZNF574 HOXB7 PATZ1 ZIC5 HOXA5 THAP1 TBXT HES5 USF2 HEY2 ONECUT3 KLF9 NFIB PAX2 TGIF2 SOX10 SIX1 E2F8 POU4F2 HOXC9 TFAP4 ETV7 POU6F1 ZNF768 ZNF449 KLF14 MSX2 NKX2-2 OLIG2 SOHLH2 BACH2 PITX1 HIF1A GLIS2 HOXD11 ZNF341 TEAD2 NHLH1 SHOX HOXA1 FLI1 ZNF382 ETS1 TBX2 FOXG1 BARHL1 IRF6 MAFK ZNF610 FOXE1 PAX1 NR1D1 PROX1 MEF2B NR5A1 ZNF148 GBX2 ZNF16 ESRRA CUX2 ZBTB7B TCF7L1 TGIF1 NR2F2 ZFP42 LHX2 GATA4 GFI1 MXI1 MSX1 FOXA2 FOXI1 ZNF384 BCL6B TFAP2A ESRRB ALX3 ERF SOX4 SOX14 ARGFX JUND HES2 PKNOX1 CDX1 GSC2 ETV4 HOXD3 NKX6-3 NFE2 HOXA9 HES6 TCF21 MEF2D SOX21 NOTO NHLH2 STAT1 MYBL1 EVX2 FOXC1 POU5F1 RELB KLF15 ELF2 FERD3L ZNF675 VAX2 BSX GLIS1 CEBPD JUN POU3F3 PITX2 NEUROG1 HOXA2 HOXB9 ESX1 PAX9 E2F6 STAT3 PKNOX2 KLF10 ZNF331 JUNB ZNF410 ATF7 ATF4 FOXL1 ETV1 FOXF2 IRF2 HNF1A ZNF418 BATF MEOX2 TBP VAX1 ZNF343 ZNF324 MAFA FOXB1 OSR2 MYB TGIF2LY NR3C1 KLF11 IRF8 POU5F1B TCF3 NFYA NFKB2 ZNF707 BHLHE22 SMAD3 TFEB NKX2-5 VSX1 TBX19 HIC2 TBX1 LHX9 POU4F3 KLF7 ZNF24 EVX1 PBX3 EBF1 MSANTD3 MYOG ZKSCAN3 ELK4 RFX2 ZNF740 TCF7L2 GRHL1 EGR2 SPDEF ZBTB12 HOXC12 ZNF136 OLIG3 E2F1 TCF12 RELA ZBTB18 HNF4A POU4F1 MYOD1 CUX1 GATA2 IKZF1 NR1I2 PPARG MSC CREB3 HOXB2 DUXA FOXC2 ZNF263 GCM2 GCM1 PDX1 NFATC4 ONECUT1 PRRX1 KLF6 CDX4 PRDM1 OSR1 BARX1 RFX7 ZNF281 HOXA10 MYBL2 HAND2 KLF12 GBX1 ETS2 TFDP1 ETV6 POU1F1 MITF NFATC3 PROP1 TFE3 DLX6 HINFP TEAD1 HES7 DMRT3 TFAP2E NR2F6 FOXK2 NFYB TBR1 NEUROG2 ZNF189 DLX1 NR2C2 EHF RARB FOXP1 GSX2 SMAD5 DBP ZFP57 RUNX2 ESR1 RAX2 PBX2 EBF3 ZBTB26 HOXD4 ZNF784 IRF7 PAX3 SP3 ZNF417 REST OLIG1 RARA RFX1 TP53 BNC2 OVOL1 POU6F2 CREM SRF HLF IRF9 LHX5 HSF2 ZNF549 HOXD9 RFX5 MZF1 CEBPA TEF ATF2 ZNF282 TBX21 ZBTB7A NR4A2 OTX2 RXRB BHLHA15 FOXP3 ZNF460 UNCX CDX2 HOXA7 GATA6 HOXB8 ZBTB33 EMX2 ZNF684 TP63 NKX2-4 ZSCAN29 POU3F2 POU3F1 SP1 ZNF354C ZNF701 MEF2C ATF6 RHOXF1 NFIC JDP2 NKX2-8 LBX2 TGIF2LX MYC FOXD2 HOXC11 HES1 NR1D2 CLOCK MYF6 BHLHE40 GATA5 RFX4 FOS MYCN FOSL2 HOXB6 FOXA1 LMX1A POU2F3 SP5 CTCFL ZNF75D GLIS3 EOMES SP4 ELK1 RREB1 IRF3 GMEB2 MEF2A HOXC13 NKX6-2 CTCF SOX12 SCRT2 TFAP2C ATOH7 MEIS2 PRDM9 OVOL2 ZBED2 NFIX TEAD3 SREBF1 HNF1B PAX4 NR2F1 RORA ISL2 MAX HOXB3 ZFP14 ESR2 E2F4 BARX2 BHLHE41 THRA SCRT1 ZNF680 RUNX3 HSF1 KLF17 PHOX2B ZEB1 PHOX2A MLXIPL NKX6-1 ELF4 ZKSCAN5 ATF3 DMRTA1 TP73 HOXD12 NR4A1 ZNF816 TFCP2 VEZF1 PAX5 HEY1 HOXC8 TBX15 PPARD ZNF211 FOXH1 TBX20 HOXD10 SOX9 HOXB13 XBP1 TCFL5 GABPA HSF4 MAFF BACH1 PLAGL2 SNAI1 ZNF274 LMX1B TBX5 ZNF582 MLX ELF1 RBPJ DMRTA2 YY2 ZNF416 HESX1 E2F7 ZNF708 ZKSCAN1 EGR4 EGR3 FIGLA FOXD3 NR3C2 KLF1 ZNF257 E2F3 ZNF85 BHLHE23 SNAI3 FOXA3 ZNF320 NFIA TBX3 CREB3L1 TCF4 MAZ ONECUT2 KLF4 ZSCAN31 ELK3 FEV SATB1 MEIS3 GSC ZBTB6 RORC SPIB HOXC10 SP2 TWIST1 MIXL1 HOXA6 ZNF93 RFX3 SP8 NR6A1 RARG HOXB5 ISX FOXD1 MYF5 ZIC1 THRB TBX18 SPIC GRHL2 IRF4 ZNF214 SIX2 FOXP2 HNF4G POU3F4 OTX1 ZNF354A SOX8 RXRG CEBPG NR2C1 NKX2-3 BATF3 SOX15 ZSCAN4 NFIL3 ETV5 POU2F2 SMAD2 FOXO4 NFYC SNAI2 SOX18 ELF3 MEOX1 CEBPB TBX4 FOXK1 ZIC4 ZBTB7C ZNF652 DMRTC2 TCF7 KLF3 ZNF692 ZNF8 PRRX2 ZNF135 EN1 MNX1 NRL VSX2 ETV3 LHX6 LBX1 HMBOX1 MEIS1 DUX4 BARHL2 HOXA4 EGR1 DRGX TFEC RAX NEUROD1 KLF13 RORB ZNF669 CREB3L4 GSX1 KLF16 REL CEBPE MNT TEAD4 MGA E2F2 POU2F1 HOXC4 PITX3 ARNT2 SOX2 NR1I3 PLAG1 BCL6 ZNF667 ZNF140 ZNF76 GLI3 FOXN3 TLX2 KLF5 ZNF143 DPRX TFAP2B FOXO6 ZBTB32 TRPS1 PAX6 ASCL1 GATA1 ETV2 SRY ZNF682 ZNF528
